Paper: PMC13353030
Gene lists read by software from the paper's tables and supplementary files (Rummagene). Names were converted to human gene symbols, whatever the organism studied; row order is not kept.

Column: v1.xml-Table_2-Somatic_Variant_Genes
Genes (21): ARID1A, CDKN1A, CDKN2A, CREBBP, EP300, ERBB2, ERBB3, ERCC2, GRIN2A, KDM6A, KMT2A, KMT2D, LRP1B, MKI67, MYCL, PIK3CA, PTEN, RB1, TERT, TP53, ZFHX3
